Paper: PMC8203616
Source: Rummagene, which extracts columns of genes from supplementary tables. Genes are given as human symbols even where the study used another organism, and not in the table's order.

Column: 42003_2021_2272_MOESM4_ESM.xlsx-Sheet2-Symbol
Caption: in search of modulators of tau protein levels, cells from the pooled cell line (PC**1**)  Supplementary Data 1
Genes (241): RPS25, PUF60, ATP2A2, RPS13, TTI1, ATP5MF-PTCD1, TLK2, POLR2J3, HSPA9, RPS20, WEE1, SNRPD3, POLR3H, HSCB, TRAPPC1, ANAPC4, CCNC, YARS2, PTCD1, RAD21, MED7, RPL17-C18orf32, CDK7, DNM1L, LSM3, RPS17, NAA25, NARS1, LSM7, ALDOA, TBC1D3B, SAR1A, PHF5A, RPL32, DDX10, DPH3, LSM2, PLK1, SOD1, UBE2I, PSMC4, GINS2, MAK16, GEMIN5, H3-3A, RRM1, PSMA6, RPL10A, DDX1, RBBP4, TPX2, ECD, CKAP5, RPL3, FXN, CENATAC, MDM2, H2AC13, LAMTOR2, RPL23, EIF3M, MICOS10, PSMA4, SF3B3, ELP6, GABPB1, EIF2S1, COPS5, CENPM, RPL37, GGPS1, DNAJC9, EIF1, RPL35A, RFC2, YPEL5, TBCA, NDUFC2-KCTD14, ARL2, PSMA1, RPS27A, RPS28, CHORDC1, PSMA3, RPS14, PAK1IP1, CCT2, HAUS1, RPL17, RPS3, POLR1B, TXNL4A, GTF2A2, WDR43, NDOR1, TRMT112, RPL36, SBDS, POLR2B, RPS7, TBC1D3H, ETF1, HSPE1, DARS1, PSMA7, SSU72, TONSL, RPL6, DGCR8, POLE, UTP23, RPN1, SMC2, YARS1, RPS11, RPL7, ERCC2, IARS1, SNRNP35, BIRC6, SNRNP25, RPL8, SF1, TERF2, CENPW, CHMP2A, SRSF2, ACO2, NSMCE3, TBC1D3, WDR5, SF3A2, RPS4X, RPL18, DKC1, RPL27, EIF4A3, VARS1, ESPL1, RPL34, MRPL51, SPC25, SNRPG, RPL14, TRIAP1, BUD31, RPS15A, CDK6, CDK1, SNRPD1, PSMG3, RFC3, CDCA8, DDX49, HCFC1, RPS19, ZNG1F, POLR2J, NOP58, IPO11, CIAO1, U2AF1, EEF2, NRDE2, MMS19, RPL7A, RPL38, CDC16, CLNS1A, RPL11, RUVBL1, HNRNPH1, RPS8, MCM5, UBL5, AURKA, HMGCR, HEATR1, CCND1, CCNA2, TSR2, DCAF7, UHRF1, HAUS5, GINS4, CCT3, RPL26, DPAGT1, POLR1A, RPS29, NDUFC2, INTS9, RFC5, PSMD7, PSMB7, H3C13, NVL, SNRPF, RPL10, AURKB, GABPA, EIF6, XPO1, PSMD4, AFG2B, HINFP, SINHCAF, KIF23, WDR3, HSPA5, NUDT21, TBC1D3F, ATP6V0C, NOLC1, EIF3A, SPC24, POLR2L, RPL9, LTV1, RPLP0, POLR3A, CENPA, H2AC14, RPP30, LSM4, DENR, RPS3A, ISL1, EPRS1, TOP2A, PRPF8, RBX1, MIPEP, HSPD1, PCNA, NOB1, IARS2, LYRM4, ZNF574, PSMA2, HMGCS1

Column: 42003_2021_2272_MOESM9_ESM.xlsx-Down_regulating-Gene
Caption: trans-activator for rapid induction of human excitatory neurons was employed, referred hereafter as iNgn2 neurons3**6**  Supplementary Data 6
Genes (93): ARRDC3, GGNBP2, RBM18, KMT2D, ZNF518A, UBE2R2, PRMT7, BRD2, USP34, KDM6A, VEZF1, RBPJ, VPS45, NSD1, PPP2R1A, GPS2, ASB7, PAN2, ZFP36L2, SETD5, NRF1, GPATCH8, ANKRD11, BAZ1A, TFAP4, PHF20L1, TASOR, CREBBP, CARM1, FBXO11, NFIB, RHOA, SCAF8, TM2D1, SIVA1, KLF6, PAN3, PPP6C, PQBP1, IWS1, ELAVL1, ZFPM1, NR2F1, SENP8, DHX29, ELAVL4, ASXL2, ELOF1, FUS, IRF2BP2, AMD1, TRIM28, FBXW7, PDS5A, TIAL1, ZC3H15, ING1, PDS5B, SRRM3, RPRD1B, GJC1, TBL1XR1, RPRD2, G3BP2, PBX3, CCAR1, YY1, RBFOX2, ARMC8, PKNOX1, SOX11, LEO1, NCOA6, CSNK2B, PBX2, ATF7IP, POLDIP3, PPP2CA, KAT8, BRD4, JMJD6, UBE2F, CUL5, MKLN1, MEIS2, CHAMP1, RIC8A, EIF4G2, AMBRA1, MYT1, MNT, RORB, MAPT

Column: 42003_2021_2272_MOESM9_ESM.xlsx-Up_regulating-Gene
Caption: trans-activator for rapid induction of human excitatory neurons was employed, referred hereafter as iNgn2 neurons3**6**  Supplementary Data 6
Genes (62): DNTTIP1, ZNF800, BMPR1A, DOT1L, FOCAD, KMT2A, PCGF1, SPPL3, CENATAC, HIVEP2, USP19, GATA3, SKIC2, SKIC8, MXI1, ZBTB14, FOXK1, ACTL6A, UBE4B, TGIF2LY, RANBP1, SMCHD1, NSFL1C, VPS33A, TGIF2LX, HMG20A, API5, RAB7A, ZMYND8, KDM4A, ZFX, DRAP1, MSL3, CDYL, KDM2A, SIK2, MEN1, PHOX2A, UBE2A, LARP7, TSC1, UBE2H, PPP2R5C, TSC2, MAB21L1, LAMTOR2, OGA, PHF6, CLK3, SMAD4, DPY30, ZBTB12, PHF14, SMAD5, HELZ, ELF1, TMEM41B, WAC, RNF20, ACVR1, MED23, BMPR1B

Column: 42003_2021_2272_MOESM6_ESM.xlsx-14_Day_PC1-Symbol; 42003_2021_2272_MOESM6_ESM.xlsx-21_Day_PC1-Symbol; 42003_2021_2272_MOESM6_ESM.xlsx-29_Day_PC1-Symbol; 42003_2021_2272_MOESM6_ESM.xlsx-14_Day_SC2-Symbol; 42003_2021_2272_MOESM6_ESM.xlsx-21_Day_SC2-Symbol; and 2 more
Caption: contained ten gRNAs for every top candidate gene with an RSA down/up score of <−**3**  Supplementary Data 3
Genes (518): FUS, MGAT2, SNAPC2, HMMR, TRIM39, POLR3C, ELF1, GJA3, MAGOH, HELZ, HMG20A, GTF2H4, GAL, GPS2, ZNF800, EPHB4, OGA, TMEM219, SMCHD1, PGP, RAB7A, OR6K2, POP4, UBE4B, OR52D1, TMEM248, SETD5, PTPMT1, TM2D1, OR6X1, UBE2A, PGAP2, NRF1, ICE1, KLHL25, UBXN2B, FARSA, FBXO11, PPP6R3, YLPM1, DNASE1L2, CCNP, NMNAT1, BCL11B, SIVA1, MRPL9, AMBRA1, SNAI1, FUBP1, FAM168A, MED23, ODF4, EIF3H, ZBTB25, DUSP12, LRPAP1, PRR27, FBXW7, SIGMAR1, EIF4A3, ETNK1, YTHDF2, CYSLTR1, PCGF1, TWIST1, CENPM, SKIC8, DHRS4, TXNL4A, USP19, GJC1, TTC1, RPS7, TGIF2LY, DHX35, SRSF3, TFAP4, RTN2, ELP4, SIK2, FERD3L, GATA3, RBFOX2, GNG7, CBFB, RPLP2, SNRPC, ADCY6, SLC16A11, EMC10, PPP2R5C, GRAPL, WAC, CDC37L1, HNRNPA1, BTF3L4, RRP12, ASXL2, ELAVL4, CUX1, ING1, HIVEP2, ALPK3, CYB5R4, PPP6C, SCAF8, VGLL4, ZFP36L2, SPTB, KMT2C, CCAR1, PAN2, KLF6, STAU1, PTGES3, PCMT1, G3BP2, MED28, AHRR, KHSRP, RUNX2, OR5C1, HNRNPD, PPP2R1A, MSL3, RAN, UBA3, ARRDC3, PRSS38, HSD17B12, ZNF134, SHOC1, SPMIP8, DDX42, ERICH6B, DPY30, ZFPM1, PHF20L1, TTC13, EP300, SLC16A1, BORCS5, CCDC180, PGM3, RFC4, KAT8, SOX11, PSMB1, TEX13B, CLDN15, SMAD4, ZMYND8, TLL2, FAAH, SPACA4, TGFB1I1, AP3B2, KALRN, RGL4, PPP1R13L, BMPR1B, ASB7, PTCD3, DNAJC7, KIDINS220, PDCD6IP, PHC3, PSMB11, RPS2, MIGA1, RACK1, CMIP, FAM20C, PRELID3B, METAP1, PDAP1, WDFY3, DBNDD1, KLK4, RNASEH2C, BAZ1A, IL4I1, ZNF865, UBE2H, COA5, MNT, JMJD6, CRK, MYT1, HMGB2, FBXO36, HAGH, LARP7, CRTC3, RPS6KB1, DRC7, VPS33A, DPF2, ATP6V1E2, ACADVL, MRPS34, KXD1, IQCC, AK1, TGIF2LX, MAPT, PBX3, NCAPH2, JADE2, LCP1, TNFRSF19, INTS3, NOP16, CLDN7, RC3H2, H3-3A, RPL24, TMCO5A, BMPR1A, FAM240A, TMEM165, TRPM5, DCUN1D1, IFNB1, SEBOX, ING2, RORB, EPX, LRRC42, ARHGEF25, CHMP2A, FAM167B, RIOK3, SMAD5, RPRD1B, PIP5KL1, C2, YY1, VEZF1, DNMBP, NR2F1, DGKI, FAM135B, FMO1, C6orf120, SMIM21, RNF7, MFAP2, MLLT10, DRAP1, MUCL3, CDK16, DNTTIP1, SMYD1, LRRC46, LYNX1, SFTPA2, GCSH, FLAD1, ZCWPW1, C4BPA, ZNF174, GPLD1, ZBTB14, PER3, EXTL3, CHAMP1, VARS1, VPS41, PBX2, KLHL33, STK40, IRF2BP2, PRMT7, MX2, BOD1L1, KIF15, CCDC149, KDM6A, MED22, SMU1, RHOA, MSTO1, UBE2L3, TBL1XR1, SLC29A2, MYT1L, MEIS2, TERT, RIC8A, MRPS10, CETP, CUL7, TANGO6, NFIB, SLC4A3, ATF7IP, FBXW8, ZNHIT6, API5, KRTAP13-3, FAM120A, ZFP64, RPRD2, FAM114A2, PHF6, OR13H1, NUP155, SHOX2, DHX29, SCARA5, SMUG1, UBA5, VCP, ITPRID2, CRYZL1, ZFX, ZNF518A, SLC41A2, AMD1, NBPF11, NSFL1C, ARMC8, PKNOX1, SLC12A8, GFRAL, DEGS1, CSNK2B, NCOA6, RBM18, HRH1, ZC3H7A, DCAF7, SRBD1, FGF4, SKIC2, LRRC4C, PPP2CA, L1CAM, VPS45, RANBP1, PRORP, TASOR, TMEM242, LAMTOR2, PQBP1, SPRR2G, GGNBP2, ACVR1, PDCD1, MECR, PPP1R35, ADCY9, KMT2D, FOXK1, ANKRD11, TSC2, DRC9, TEAD1, LEO1, MKS1, SIRT7, SMR3A, CSNK2A1, PLRG1, AGO2, KCTD17, ARID4B, NF1, ZC3H15, SLC7A9, BRD2, TRIM39-RPP21, PDZD7, ACY3, FFAR3, TMUB2, BCL7A, PHF14, NSD1, TSC1, TRAPPC5, KDM2A, CMTM3, WIPI2, SLC39A4, NSUN2, DGCR8, PHETA1, CDIPT, NDUFB9, PURG, HIBCH, PTPRR, KRT40, SPPL3, FZR1, ICMT, OR10A4, ACKR1, SLC18A3, TSR1, PWWP3B, CUL5, IWS1, RPS15A, EIF4G2, SENP8, TLE5, MEN1, SMAD3, PSMC1, UBE2R2, MINDY4, XDH, CLMP, OR7D2, HYPK, TUBB1, GRID2IP, MAB21L1, ACAT1, ZMYND10, PAN3, ROMO1, MTERF4, RNF20, CDH26, CENATAC, TMF1, ZYX, PDS5B, LRCOL1, RPS18, COQ5, YAP1, PAX5, CRIPT, RPS3, MMP15, SLC38A10, INTS13, CCDC86, RPL6, COPS6, CLEC11A, DOT1L, PRDM15, TMEM213, KMT2A, OR6C6, ASAH1, MXI1, SMR3B, KRT32, METTL23, FTO, POLDIP3, UBE2F, CDYL, ZBTB12, PCYT2, MALL, KDM4A, PLIN4, GPATCH8, TRIM28, RPL13, ACTL6A, DNAJA1, AGXT2, TMEM41B, PDS5A, ASRGL1, NOP14, SAMTOR, LY6H, OR52J3, PLK1, MKLN1, SF3B5, NFIC, QSOX1, CEP290, DDX24, TMEM127, TIAL1, CENPP, GEMIN4, ITPK1, ELOF1, USP34, KRTAP4-11, KHK, FOCAD, CREBBP, ELAVL1, PIKFYVE, KMT5B, OR1F1, CLK3, KLHL18, IQCE, VPS33B, HOOK1, SGCD, VPS28, PCDHA6, RBPJ, PHOX2A, SFRP2, YIPF6, IFT57, BRD4, HYCC2, CARM1, SRRM3, SP7

Column: 42003_2021_Article_2272.nxml--Cullin
Caption: seven cullin–RING ligase complexes decreased tau levels in SHSY-5Y cells. Knockout of FBXW7 and FBXO**1**  CRL1 and CRL5 reduced tau protein levelsCUL1CUL2CUL3CUL4ACUL4BCUL5CUL7
Genes (7): CUL1, CUL4B, CUL2, CUL4A, CUL3, CUL5, CUL7
